Paper: PMC9822106 (part 93 of 178)
Source: Rummagene, which extracts columns of genes from supplementary tables. Genes are given as human symbols even where the study used another organism, and not in the table's order.

Column: pcbi.1010761.s009.xlsx-Epi_GEMs-V2783
Genes (44): LAYN, CFH, HMGCS1, PPP1R3B, PPIP5K2, CYP1B1, HCAR2, PGBD4, COL6A1, XPO1, KLF8, CNST, SAMD4B, MIEF1, WDFY3, MED26, RCOR1, BCL11A, PSAP, TAF3, CFAP20, UHRF2, TPPP3, S100A7, SLC36A4, ITPK1, POC5, GNG2, CP, ZNF429, DCUN1D1, XPO7, CAPN12, GTF2H2, PIKFYVE, MB, MAML2, ZNF253, NFKBID, ZNF692, LYRM7, NCOA3, GPM6B, SMARCA2

Column: pcbi.1010761.s009.xlsx-Epi_GEMs-V2784
Genes (42): TAF3, LRRC25, TFE3, TBC1D25, SIRT1, ZNF263, URGCP, PLCE1, KBTBD3, ABCC1, ID4, ULK2, TBX1, SOCS5, B4GALT5, SPTY2D1, CTTN, FBXL17, PPFIA1, GADD45G, S100A8, SHPRH, DRC12, FEM1A, PLXDC2, FAM8A1, WARS1, C9orf72, AGL, ACSL1, ECM1, FUT4, IKBKE, CBLB, MS4A1, NFKBIB, RIN2, AKTIP, ASB7, RBM34, CNTRL, TRERF1

Column: pcbi.1010761.s009.xlsx-Epi_GEMs-V2785
Genes (43): PNPLA8, CYB5D2, PLIN2, EGFL6, GON4L, TRIB2, ARHGAP11B, UGGT1, KYNU, LRP1, NUPR1, YY2, NBEAL2, ELL, WNT10A, MTMR6, SETD5, RFX1, B3GNT2, RCOR3, TBC1D9, HINFP, PTN, ZC3H10, AP1AR, CARF, SDC2, MYSM1, KIAA1958, ELP2, MCTP1, ABHD17A, SLC23A2, PDK3, PDLIM1, SERPING1, AJM1, FBLN2, URI1, HECTD4, HERC1, ZFX, SLC38A10

Column: pcbi.1010761.s009.xlsx-Epi_GEMs-V2786
Genes (42): TRIM5, INSR, SGF29, CSTB, SUGCT, FCN1, CHMP6, ITGA5, DHX34, UBXN2B, ATF2, NLK, TIPE2, SRGAP2C, SEC24A, UIMC1, RAD51D, RNGTT, CEP128, RBKS, OTUD7A, HPS4, ASB1, NKD2, SLC43A2, ST3GAL1, STRN4, IRF5, FOXP3, ARHGAP1, RAB24, APBA2, AOPEP, KLHL18, ZNF440, SULT1B1, ZBTB43, INKA2, G2E3, KRIT1, NABP1, RUFY1

Column: pcbi.1010761.s009.xlsx-Epi_GEMs-V2787
Genes (47): RBM27, APMAP, TIPARP, MLKL, TMEM135, ZNF573, MKLN1, NACC2, CDS2, ARL8A, LPIN2, PYGO2, PTPRJ, ZBTB40, ZXDC, CDKN2C, RFTN1, FAABTP, C20orf204, PROCA1, NBPF20, ZNF2, DRC12, PAQR6, WNT10A, PDP2, JMJD6, TRIM4, RAPGEF3, NBR1, NR1D2, SLITRK4, GPR34, NDE1, SEC24A, CPEB4, ZNF766, TRIM33, ZBTB41, SLC16A10, TTBK2, WDFY2, CEMIP2, SLC35A1, DOCK5, ORC2, NR4A2

Column: pcbi.1010761.s009.xlsx-Epi_GEMs-V2788
Genes (42): VSIG1, COX18, ARHGAP1, CDK5R1, SP3, ZNF84, CDK17, VPS50, KIR2DL1, NEK4, LRBA, SH3BGRL2, ZDHHC20, LY86, CSTF2T, DUSP10, HELB, STX11, BFSP2, CERK, BANP, ZNF10, WDSUB1, TSC1, CTSD, SLC16A10, PPM1D, INPP5B, ETNK1, TCF20, SLX1A, CPD, DIPK2A, VPS52, FOXK2, ERAP1, STAT6, RBM27, BCAS4, RSAD1, GPHRB, CNST

Column: pcbi.1010761.s009.xlsx-Epi_GEMs-V2789
Genes (44): HILPDA, CYB561D2, NHERF2, LDLRAD4, KLHL36, HLX, SLC6A6, PTAFR, PCYT1A, NRP2, VWF, ERN1, VTI1A, PARP4, PRR12, RASA3, DHX37, SHLD2, APOE, CD38, SNX18, SETD7, RBM14, INPPL1, TMEM107, GZF1, ZNF500, RALGAPA1, PADI2, BHLHE40, TNFRSF18, INKA2, TIMP1, C19orf38, ZNF266, GMEB1, ENTPD4, CBLB, PTBP2, SUPT6H, AKAP11, PLEKHF2, CAVIN3, DYNC2I1

Column: pcbi.1010761.s009.xlsx-Epi_GEMs-V2790
Genes (43): RASA4, LILRB4, ITGB2, HAUS3, TMEM107, KICS2, TRMT10B, ZSCAN25, CNFN, ERCC6, ZNF839, ATP11A, ZNF107, NOXA1, SLC25A40, NISCH, DEPP1, SEC23A, RPRD1A, ZDHHC20, PHC1, PIKFYVE, LSM14B, VPS54, CHML, RPUSD2, AOPEP, MALL, LAMB1, DDX10, UPP1, GAN, ZNF121, LRRC75A, FNDC3A, C2orf69, OMA1, VPS53, BKGD, ZBTB21, GJB6, TBK1, RFESD

Column: pcbi.1010761.s009.xlsx-Epi_GEMs-V2791
Genes (45): NCOA6, EPCAM, ZNF644, ZNG1B, ITGAE, KLHL27, PNPT1, EXTL3, MIOS, INTS15, CD70, DGLUCY, ARMH3, G0S2, NPC2, USP10, CEP85L, SUSD6, BDP1, ASPHD2, RNF41, WFDC2, ZNF280C, ASXL1, ERCC5, PRKX, SCAMP1, MYSM1, ZBTB10, GTF2B, SNX27, RASSF3, POLRMT, CEMIP2, NEO1, GDF15, RAP2C, RAI14, CA11, CDYL2, DCP2, ATOSB, FRMD4A, LETMD1, EGR3

Column: pcbi.1010761.s009.xlsx-Epi_GEMs-V2792
Genes (41): HACE1, ANXA3, CLSTN1, TAF6L, SLC36A4, KYAT1, ZDHHC17, HUS1, CTBS, ZBTB44, NEIL1, CTBP1, GIMAP8, MOB1B, VAMP1, MATN3, SSX2IP, AP3S2, ATXN2L, GSE1, DHRS3, IER5L, SLC26A2, THAP7, GALT, DYNLL2, COQ7, USP10, L3MBTL3, C18orf32, RCAN1, SLC12A6, RBM34, NECTIN4, IL22, CD36, MMP11, FBXO9, TSPAN2, PTPRJ, TRIM25

Column: pcbi.1010761.s009.xlsx-Epi_GEMs-V2793
Genes (46): IFRD1, FMR1, ZNF605, TCF4, FBXO33, DNAAF2, TRAPPC2, SNAI3, TBC1D31, FXYD6, MEGF9, FAM117A, SPON1, TNFRSF13C, SLC20A1, TMEM244, MAPRE2, KIAA1143, STRIP1, SKIC2, CHST15, PCNA, MAN1C1, AARSD1, DIRAS3, SLCO4A1, TESC, TMCO6, RNASE1, CACNA2D3, TMEM120A, C1GALT1, IFIT2, NDE1, SUPT20H, OXSR1, CRKL, KBTBD2, PHF21A, RAB5B, ARL8B, MME, STMN3, AP1M1, ERRFI1, DYSF

Column: pcbi.1010761.s009.xlsx-Epi_GEMs-V2794
Genes (46): MDM4, PDE4D, DNMT3A, HELZ, CUL9, PLCG1, RBM26, TECPR1, MON1B, SP1, FBN1, TNFSF13B, JMY, CYRIA, ASPHD2, IGF2, WAPL, FAAP100, KCNE4, ITGA1, SCYL3, CCDC88B, PCOLCE, GM2A, BTN2A1, WDFY2, EPM2AIP1, CEBPA, PRSS8, APBB3, MYBL2, ZNF25, BTN3A3, VTI1A, TMEM80, ZNF512, INAFM2, TUBB, BNC2, ZG16B, IL23A, LRCH3, ARMC8, ZNF181, LRBA, PIK3CB

Column: pcbi.1010761.s009.xlsx-Epi_GEMs-V2795
Genes (41): LAMB2, MYL5, POU2F1, TTC33, TGFB3, RMDN2, ITPRIP, METTL3, SPINK5, MAP3K14, PHACTR1, FOXO3, LMNA, TSLIG2, RETN, NLRC4, WWP1, TNK2, LYZ, MYADM, STK26, SMIM8, FBRSL1, GMEB1, SOBP, SENP3, FBXO34, MLLT3, TOP3B, MARCKS, GPAT3, CCDC126, ZRSR2, SARDH, ACP5, CPD, TSHZ2, H3-5, SERPINE1, SHROOM4, ZNF317

Column: pcbi.1010761.s009.xlsx-Epi_GEMs-V2796
Genes (44): C1orf56, TAF8, PRSS22, SPATA33, KLHL25, CCNK, KCTD21, NCOA1, PPM1N, EME2, TBC1D5, ZNF628, SLC23A2, SH2D3C, SPIN2B, ISG15, SLF2, PRIMPOL, ZNF747, KCNK6, STAM2, GOLGA8B, FBXO46, USF3, GTPBP10, TMOD1, SPTBN1, CDADC1, BACE2, COQ7, IL17RB, ZNF865, CAV2, NMT2, ZBTB37, INPP5K, TTBK2, DST, IL3RA, NRF1, FCSK, MT1X, ZFAND4, GDPGP1

Column: pcbi.1010761.s009.xlsx-Epi_GEMs-V2797
Genes (44): GPR160, MYC, RIT1, METTL15, SCYL3, CCDC97, CASD1, PI4KB, KANSL3, INTS6L, RBMXL1, ABCA5, RELL2, ZNF217, PKN2, SETDB2, RETN, TCF7L2, NRIP1, ZNF8, CA13, RGS2, HTT, ATF2, ABL2, YPEL1, ZCCHC2, ZNF10, MNMIP1, ACOT4, FOXP4, ZNF793, BCAS3, ARSG, ARMC2, SAMD1, SOD3, HAUS2, HSPA1B, OTUD7B, TUBGCP2, GSTP1, SPTY2D1, VILL

Column: pcbi.1010761.s009.xlsx-Epi_GEMs-V2798
Genes (42): RDH10, LIF, ANKFY1, SLC35A3, CENPF, SMG7, EPHA2, RFX2, FCN1, CTTN, CCDC126, INO80D, TET2, ZNF585A, C12orf60, ZNF263, CCDC97, PBRM1, IL6R, ZBTB1, CAPN7, ZNF329, ZBTB25, PHTF1, AMFR, TRIM52, HK2, EFEMP1, AEBP1, PLPP3, C3orf62, TYW1B, DHX40, CLDN10, RALGAPA1, CMTM2, PEX1, EDEM3, RNF141, BCAS3, FGFR1, RHBDD1

Column: pcbi.1010761.s009.xlsx-Epi_GEMs-V2799
Genes (44): IRF2BPL, SH2B2, TNRC18, HTRA1, ZNF350, SNRNP48, XBP1, CCDC28A, SLC25A26, TIRAP, SHC1, C10orf95, ATOSB, DUSP5, TRMT6, MILR1, N4BP1, TMEM170B, FAM3D, MED13L, ZNF554, C18orf32, PIAS2, BCLAF3, CSF2, CCDC9, CHD7, SMIM22, GATAD2B, APOBEC3C, NPRL3, RBP1, DYNLT2, RALGPS2, HERC1, LRRC8D, MTG1, NUP58, POLM, MAGT1, LTN1, TM7SF2, EXOC1, FOXN2

Column: pcbi.1010761.s009.xlsx-Epi_GEMs-V2800
Genes (44): KMT5C, MAFB, KLHL18, CUL9, SF3A1, CRADD, PIAS3, SLC4A7, MTO1, PABPC1L, SHPRH, ZCWPW1, TSC2, HSP90AA1, FYRD1, ANKRD44, ZNF518B, CNOT4, GRIPAP1, SETD4, NSF, NCOA3, KCTD12, ASXL1, MAML2, CD2, KYAT1, BICDL1, CDK5RAP1, ZNF18, HACE1, VILL, NDRG1, BCO2, MFSD8, CLASP1, BLTP3A, PPM1D, STAT6, APOBEC3D, ESF1, ZNF775, RLN1, SH2D3A

Column: pcbi.1010761.s009.xlsx-Epi_GEMs-V2801
Genes (41): RB1, TTC32, CKS2, SMIM5, STXBP5, SPRR2E, LSR, AKTIP, OCLN, ZNF26, FBXO38, S100A14, IFITM1, TSPYL4, MTA2, ZNF844, NOL4L, INPP4A, ADAM19, PIM2, SLC24A1, SFSWAP, KLF5, KRT14, ZNF236, TTC7A, CTDP1, RUNX2, PDP1, HDAC10, AKNA, TLR6, SMAD9, TDRD9, GAB1, SMAD7, LRCH3, SLC18B1, EED, ZNF813, C11orf71

Column: pcbi.1010761.s009.xlsx-Epi_GEMs-V2802
Genes (44): KDM4B, LAMB1, ZMYM6, ZNF654, NRDE2, DYNC2I1, TFRC, ZNF280D, CLU, STARD9, TBC1D5, CNOT9, PTER, TIMP1, IDNK, PELI3, GPAT4, CERK, AK9, IL4R, PLAGL2, PGD, BRAF, CXCL5, SGSM3, TTC31, DYNC1LI2, PPM1D, EXOC8, MFAP5, TOP2B, CHERP, FAM111A, LIG4, SPATA6, ENPP2, ADAMTS4, KLRG1, EDEM3, ACKR1, RGS14, EGFL7, TRIM8, SGK3

Column: pcbi.1010761.s009.xlsx-Epi_GEMs-V2803
Genes (43): CSNK2A2, FAM184B, CTSO, SLCO4A1, LRIF1, YJEFN3, APOBEC3H, CCDC50, SLC25A44, LYSMD3, ERAP1, THAP5, DMXL2, ZNF335, WWC3, DNAJA4, EPG5, ESCO1, ZNF281, RHOV, PDIK1L, ACP6, GNB5, ANKRD36C, FEM1C, LGALS8, MYEF2, H2BC15, ZNF277, NR2F1, B4GALT1, TYW5, DYSF, SLC35A1, SATB1, MAP3K12, ARMC5, XPNPEP3, CNKSR3, CNOT10, ZNF84, LRRC69, FBLN7

Column: pcbi.1010761.s009.xlsx-Epi_GEMs-V2804
Genes (46): ITGA6, GGA3, ARSA, ZNF184, SLCO3A1, DRC12, STK39, TRAPPC9, CPVL, SHLD1, GZMB, NRIP1, FOXK1, PIGG, KMT2C, SLC39A9, PELI1, ZNF783, SIRPG, KRT1, MAN1A1, ANO9, PARP6, TAF1, AOPEP, ABHD3, SCAMP1, ZMYM6, STK11, DCLRE1C, OSGEPL1, SOD2, ZNF641, CUX1, SFXN3, WDR44, ATP13A2, GADD45B, SLC9A8, PTGES, VAV3, ZNF419, NSUN3, SMAD1, SCPEP1, MRPL10

Column: pcbi.1010761.s009.xlsx-Epi_GEMs-V2805
Genes (45): KDM2A, ZNF500, MBD3, APOL2, GOLGA7B, KLHDC10, BRSK1, HYCC1, MIGA1, ITGA9, KCTD18, ST3GAL5, GCC1, ZNF561, PTPN9, RIPK2, GTF2IRD2B, PRH1, KIZ, ZC3H8, HIF1AN, NCOA4, SLC7A6OS, ASAH1, TMEM131, SMARCC2, CXCL8, NAPEPLD, ZNF552, NAB1, FGF7, ZNF557, TCEANC, TRIM5, ZNF117, REL, APBB1, GRAMD4, BCAS1, TNRC18, MBD5, WNT5A, FCF1, LRRC28, ZBTB37

Column: pcbi.1010761.s009.xlsx-Epi_GEMs-V2806
Genes (47): TCP11L2, DUSP18, MLH3, ARHGAP27, LRRC8D, CARNMT1, SPON2, ZNF688, BCOR, MAD2L1, INTS8, STARD4, MBD2, ZNF248, TMEM168, SCLT1, IL33R, ARHGAP24, ZBTB40, RANBP9, ARSD, VAMP4, ARHGAP17, STXBP5, BMP2K, H1-0, PARP10, RBP1, ERMP1, TUBB2A, EXOC2, RAB21, MRPL53, SEC31B, DENND2D, FAM219B, NCR3, NPIPB4, ZNF84, ATAD2, MYD88, KLHL12, ZBTB22, ZFHX3, BATF3, ISLR, ZNF142

Column: pcbi.1010761.s009.xlsx-Epi_GEMs-V2807
Genes (47): FAM13A, MKNK1, RALGAPA2, PPP3CB, MALT1, THADA, RNF170, MICA, KRT80, WDR44, TCF20, WDR7, CSGALNACT2, ATR, GPCPD1, ATXN3, ITGB6, ZBTB20, RORA, RECQL, TRAPPC8, ID2, CYB5D1, HSPA1L, CXCL1, ZNF266, NPLOC4, MARK2, ZNF429, DSG3, DENND4C, CCNK, PDPR, EDN2, MTMR10, TSGA10, PELI1, C1QTNF3, SPATA2L, FBXO28, ABI3BP, CC2D1A, CRKL, ZNF468, PHF3, CD244, PLXDC2

Column: pcbi.1010761.s009.xlsx-Epi_GEMs-V2808
Genes (45): FXYD3, CHCHD6, CEP250, RHOU, CAPN12, PDPN, SGIP1, VPS39, PLXNB2, KRT86, HEATR3, ZNF350, AGTPBP1, PRKD3, MTM1, ABLIM1, QTMAN, CMIP, PDGFRA, CCL21, PDLIM4, PIAS3, WDR73, CDK1, TRAPPC10, KDM4B, HGSNAT, ZNF587, TTLL3, MGRN1, NUP43, PKN2, RBBP5, HIRA, AKNA, FSAF1, ACTA2, MBNL3, ZNF316, SETDB2, SDR39U1, ZNF586, SETD7, SYNM, DUSP10

Column: pcbi.1010761.s009.xlsx-Epi_GEMs-V2809
Genes (43): PAXBP1, DYNLT2, DCTN4, ATXN7L2, KIF13B, SPEN, ZNF200, RRP12, CATSPER2, ZNF362, ZNF780B, RAP2C, ZNF821, CSF2RB, POLRMT, ANKFY1, SPATA2L, LMTK3, CYP3A5, MEMO1, SH3BP2, C11orf71, CD74, HMOX1, TCEANC, GABRP, CHRNE, SMAD5, CYP27A1, POLG, TRIB3, HSPB8, RPA1, RAD51B, PRRX1, HEXIM1, ARHGAP12, MGST2, BCDIN3D, PRPF18, TRAF6, EGR1, GMIP

Column: pcbi.1010761.s009.xlsx-Epi_GEMs-V2810
Genes (41): RSKR, ZBTB39, AZI2, SRPX, SEC24A, C2CD4B, PPIL2, ALG6, MMP19, TMCC3, CSTA, IKZF2, IL1R1, WDTC1, PPP1R10, CHIC1, SPTSSB, CMTM2, GABARAPL1, SYTL3, ZFAND2A, ZNF682, MAP4K2, TUBE1, IPMK, KDM2B, ATP7A, POFUT4, RAB11FIP2, ETV3, NIPAL3, S100PBP, ZNF879, ZNF708, NTRK2, TSHZ2, FHOD1, ZSCAN5A, SMOX, DEPDC5, GNG11

Column: pcbi.1010761.s009.xlsx-Epi_GEMs-V2811
Genes (42): LRRK2, VPS54, CDK5RAP1, SCYL2, SPATA20, SOD2, BAHD1, PXYLP1, ZNF160, GNG11, NME8, SNIP1, TMEM116, PPP1R12B, ARL4C, TMEM63A, KSR1, BBS9, PPP6R3, QTGAL, POU5F2, ESYT2, ADAT1, APOM, USP53, C21orf91, WNT2, FAM193A, DCAF8, LIMK1, ZFYVE27, C19orf38, CORO7, ATXN1L, CXCL2, RCAN1, CBFA2T2, CASD1, HES1, ENTPD4, DNAJB1, SMG7

Column: pcbi.1010761.s009.xlsx-Epi_GEMs-V2812
Genes (47): ATF1, AGFG1, KRT6A, TCHP, SEC24A, UBXN11, CTSK, DNAJC27, ADRB2, JAG1, AHNAK2, BCAM, NUAK2, ELL, ARRDC4, BTN2A1, EXOC4, PPP1R3B, ST6GAL1, EMB, PARP6, CCL18, KRIT1, CLSTN3, DCAF1, ABCB7, PLK2, KRT86, ZNF414, PEX1, TMEM167B, GARIN2, VPS33B, DHX8, CENPW, NSUN5, KLF11, IGFBP2, TUBB4B, RAP1GDS1, RBM34, AASDH, RASA2, GJA1, KMT2D, DDX10, SNN

Column: pcbi.1010761.s009.xlsx-Epi_GEMs-V2813
Genes (42): CMTR1, STEAP1, ESF1, TAF1C, SQLE, CAPN15, RPRD2, ZNF507, CSF3R, TUBGCP4, MDK, ADAM15, SBNO2, ZNF8, NCOA6, TMEM209, TNNC1, FUT7, CEP85L, TCEANC2, BNIP3L, NBAS, FBXW8, CEP290, KANSL3, ATF2, HERC2, TMEM161B, OGFRL1, RAB11FIP2, LAMA3, GOLGA4, H4C8, ZBTB2, HDIP1, B3GAT2, MCM3, CES4A, B3GNT2, FRMD8, PELI2, LRIG2

Column: pcbi.1010761.s009.xlsx-Epi_GEMs-V2814
Genes (45): NUP58, CD38, NR3C1, CRYAB, ZNF225, SLC16A10, TSPAN13, APAF1, SH2D1B, TOP2A, TIRAP, ETV2, ALDH2, SPATA6, KYNU, SRF, ZSWIM1, MBTD1, WBP1, RELT, TTC13, CSTA, FAM117B, NFX1, CRTC3, CXorf38, GPX2, HCFC2, ADAM17, MMP12, MON2, PLPP1, COG5, RB1, AP4B1, TDO2, C2CD3, EGLN1, LEAP2, MAL2, TRPM2, IQSEC1, ZNF568, LYN, TCEANC2

Column: pcbi.1010761.s009.xlsx-Epi_GEMs-V2815
Genes (45): PITPNM1, PIK3CB, MAL2, RAB11FIP4, RASSF6, ATP13A2, EPHA2, UBE2W, PNPLA2, RANBP9, USP22, SAMD10, UBE3D, ARHGAP17, CABLES2, TRERF1, MPV17L, MTERF1, PRKACA, SDR16C5, NCOA1, RANBP6, CPM, TGFBRAP1, TCN2, CATSPER2, INO80B, GPANK1, ARMH3, BROX, FBXL17, NBN, COG1, WIPF3, KCTD21, CLDN15, LDLR, ZNF573, KMT5C, CASP10, ETFDH, SAP30, RBM14, OSGEPL1, MTFP1

Column: pcbi.1010761.s009.xlsx-Epi_GEMs-V2816
Genes (44): SLC39A10, CPPED1, NBPF10, SLC8B1, TAB3, RPS6KA5, PELI3, PIKFYVE, SLC9A8, KIAA0232, PLAGL2, SMARCC2, MIGA2, SQLE, UBR4, NEU1, LPCAT2, MAP3K5, ZNF441, ZNF121, PHF8, PPP2R5E, ALPK1, ABHD17A, TSC22D2, ZNF493, MAU2, ERRFI1, RAD1, CCL21, HEMK1, H2BC15, CBX7, PRPF3, MROH1, NPLOC4, MKLN1, FEM1C, ZNF354B, TSC2, MGST2, NAIF1, RRN3, SP140L

Column: pcbi.1010761.s009.xlsx-Epi_GEMs-V2817
Genes (48): SDC4, RP9, ARMCX4, SLFN13, AGPAT3, PITPNM2, KCNMB3, HMG20A, TNFRSF21, ANKRD36, PRMT9, ZNF75D, SLC2A4RG, PPP1R9B, SLMAP, PDPR, KDM4C, RPA1, IRF2BP2, SERPINI1, IREB2, ELMOD3, POLR2J2, TRIM23, ADGRL4, HMBOX1, KCTD18, TNFRSF13B, TCIM, ZNF721, SMAGP, NEU1, WDR82, CLN8, NOXA1, KCNJ2, DYNC1LI2, FBXO41, ZDHHC20, DGCR8, TRIB2, TBX1, ZBTB24, ZRANB1, NEIL1, REV3L, RFFL, ZSCAN25

Column: pcbi.1010761.s009.xlsx-Epi_GEMs-V2818
Genes (41): N4BP2, RPTOR, MFSD8, STAG3, CRIP2, ARHGEF9, CCDC184, SMCO4, RBP1, DDIT3, FBXO42, SIRT1, CSF3R, ZFC3H1, ST6GAL1, THAP12, USP4, EHBP1L1, TUT1, LSR, NOL10, TENT2, MCM7, RIGI, CA2, DHX57, NCOA7, SOAT1, PIK3CB, TNFRSF21, ZNF551, MAP1LC3B2, CD68, USP36, ZNF721, DAAM1, HELZ, KRT80, AGGF1, IREB2, USE1

Column: pcbi.1010761.s009.xlsx-Epi_GEMs-V2819
Genes (44): TK1, PHF8, NLRP12, BROX, LIX1L, ANKRD36B, MMP10, TNFRSF12A, PTPRS, GOLPH3, PLEKHG2, IRAK4, KLF16, CIMIP2B, TTC39B, HMGCR, ATXN1, ARHGEF2, DPF2, MKNK2, KIF2A, TNK2, PBX3, TUBB2A, MTMR3, NCOA2, SERTAD3, SNX13, ESYT2, NUSAP1, CCDC184, OAS2, LYL1, CDK13, CA5B, ACOT7, STK24, EPB41, CCAR2, GPR27, SCAMP4, NAPB, ATXN2, PHF3

Column: pcbi.1010761.s009.xlsx-Epi_GEMs-V2820
Genes (44): KIAA0586, ARHGAP25, ZDHHC2, INTS3, BOLA2B, TFDP2, LGALS7B, HLX, LIG4, ZNF586, SAP25, STX12, TMED8, TSPOAP1, WDR76, UTY, ZNF280C, CPSF2, SLC25A44, ZNF480, SDC1, CCR5, TNFRSF13C, CDK17, TBX1, APOBEC3G, HAVCR2, ITGA6, SPOPL, BICD1, ZNF518B, CPEB4, SLC35A1, EPC2, PPOX, ZNF256, ZNF507, DIP2A, IFIT3, GBP3, SOAT1, KLF5, GNB4, RAB12

Column: pcbi.1010761.s009.xlsx-Epi_GEMs-V2821
Genes (45): ZNF786, INPP5B, APOBEC3F, KLF7, VCPIP1, ACE, FYRD1, ANGPTL2, CLDN1, FRMD3, TMEM154, ELL, FEM1A, DGKE, EIF2AK3, ZNF615, ZNF92, SLC27A2, PGBD4, ZNF284, TIA1, UBLCP1, TRIM23, TPP2, WWC3, ETS2, KIAA0586, LDLRAD4, IPO8, REM2, RP2, SFR1, CMTR1, RABL2B, PIGN, HEATR3, ITCH, SUSD1, FRMD4B, INKA2, SELENOO, ABHD3, ITPR2, ULK1, SPATA33

Column: pcbi.1010761.s009.xlsx-Epi_GEMs-V2822
Genes (43): TSPAN13, MXD1, LRRC14, ABCB10, MTRFR, FRMD4A, S100A9, SGK3, USP25, RFLNB, TMEM209, ASPHD2, SPON1, AK9, BCL6, SLC25A45, ZNF200, NSUN3, ACTC1, JUP, NEO1, TXNDC11, ANKRD42, SPARCL1, IKZF4, ABHD13, DUSP18, CIC, RHOT1, STAT5B, TAF1, TK1, PRKAR2B, SPATA2L, STAU2, WDR11, H4C16, DGKA, PARD6B, SETDB2, LEAP2, ANKRD17, LMTK1

Column: pcbi.1010761.s009.xlsx-Epi_GEMs-V2823
Genes (46): SH2B1, NXPE3, APH1B, ZNF227, ADAM12, ANKFY1, CH25H, ARHGAP27, DSTYK, HEY1, FAM217B, FCER2, PPIC, RPGR, XYLT1, PIAS2, LARP4B, ZBTB41, TSPYL4, KIAA0513, ASB2, ABCA5, ZNF569, PPWD1, STK39, METTL18, POLH, H2AC20, NUP58, SLC31A2, RAD9A, RGPD5, DLG1, PPP1R15B, STYX, ZEB1, ZNF516, PRAM1, TARBP1, LYAR, KPNA2, UBA7, MNMIP1, GADD45A, MBTD1, TMEM127

Column: pcbi.1010761.s009.xlsx-Epi_GEMs-V2824
Genes (45): ATXN2, TRRAP, CD101, WASHC1, ZNF780A, FBXO3, WDR37, ASCC3, LUM, AZGP1, CCDC88A, ESCO1, KANSL2, SLC27A2, SERPINB5, ZNF688, GASK1B, RASGRP1, WWP2, RBP7, ANKRD28, CPNE2, PLCH2, ARHGAP11B, RAB11FIP2, SH2D3C, MIB1, MMP3, ZNF124, MAP3K7CL, LIPT1, PRKD3, RTKN2, ACADSB, ZCCHC8, CDK10, EBLN2, TRIM21, NIN, TOP3A, C19orf47, NFKB1, PABIR3, CEP250, ARL5B

Column: pcbi.1010761.s009.xlsx-Epi_GEMs-V2825
Genes (44): CDK10, KDR, EHMT2, ZNF417, PHF2, ANKHD1, SOS2, SPHK1, RDH11, TET2, MTMR9, RNF113A, DDX60L, NELL2, CXCL6, CARF, ABCB7, KDM4C, TMED5, C20orf204, FHIP2B, GAN, RDH10, SIRPB2, ATXN7L3B, LMBR1L, MIB1, RNF135, RNFT1, RC3H2, NEMP2, PTER, CIC, ACBD4, ZNF320, EHF, ZNF606, ATXN7, TRIM33, APPL1, MEF2A, ZNF37A, FSAF1, NUDT7

Column: pcbi.1010761.s009.xlsx-Epi_GEMs-V2826
Genes (44): APP, MATN2, PPP1R3E, IFI44, TMEM63A, SBF1, C2CD2L, UBE3D, ARFGEF1, CEP78, APOE, CH25H, TTLL4, POC5, TGFBR1, WWTR1, SAMD9L, GAN, SDC4, TCEAL9, SCT, GABPB2, HACE1, STRADB, DIAPH2, CLU, PCOLCE2, MAVS, MFAP4, CLSTN1, WFDC2, EXOC3, KLHL25, KCNE3, YTHDF1, RSKR, CEP192, CARS2, HELZ2, HPSE, COL5A2, PDPR, STRADA, ZNF41

Column: pcbi.1010761.s009.xlsx-Epi_GEMs-V2827
Genes (39): NFATC2IP, METAP1D, PSME4, MADD, EXOSC6, LIN37, MAGIX, PATZ1, TMEM154, GALT, FBXL5, DUOX1, ADAMTS1, SLC25A20, XYLT1, RARRES1, FAM111A, ELL2, FBXO11, MPHOSPH9, METTL17, RFNG, FRS3, TUG1, NDRG1, RIF1, CENPM, VPS52, GABRP, PDE4D, UBOX5, EBLN2, PXK, LHPP, ITGA6, GARRE1, CAAP1, METTL4, IFI44L

Column: pcbi.1010761.s009.xlsx-Epi_GEMs-V2828
Genes (41): FSD1, SLC30A1, SPEN, CAMK4, R3HDM2, LASP1NB, ZSCAN9, KLF7, OXR1, TYROBP, ATXN1L, TENT2, ARHGAP25, ANKFY1, OXSR1, SLC16A4, SOCS7, RELT, SDR16C5, ENO2, MAP3K14, PGBD2, WASHC4, THAP2, FANK1, GGA3, PAXBP1, EIF3C, PHKG1, ZNRF2, RNF168, ATF7IP, TRIM21, SPINT2, F8, DUSP14, ZBTB24, YPEL2, TTC21B, TRMO, CCNT1

Column: pcbi.1010761.s009.xlsx-Epi_GEMs-V2829
Genes (45): ZNF597, DENND1A, APAF1, LTA4H, KCTD12, NFX1, TMEM161B, MTMR4, LGALS3, KRIT1, GTPBP10, DENND4A, ATXN3, LDLRAP1, NPC1, SP2, ZNF227, TRAF5, HAGHL, BRWD3, CAVIN2, DXO, ZNF726, EPS15L1, ZNF680, TRIM23, PRKX, BORCS6, ARMC7, ITGAM, MTMR1, ZNF708, HSPBAP1, BCOR, NCK2, TAF1C, PSTPIP2, SLFN12, ZBED5, BANP, TMEM91, PURA, ESAM, CAPN3, CCDC57

Column: pcbi.1010761.s009.xlsx-Epi_GEMs-V2830
Genes (45): NBPF19, NATD1, NFATC2IP, KCTD18, OAF, C2CD5, ZSCAN16, DIO2, DTHD1, SIRAL2, WASHC1, F8, GPS2, BTBD7, STAU2, MAN2B2, ARHGEF9, ELK3, ZNF600, SPTY2D1, HECA, VCPIP1, RAB9A, EGLN1, HDAC9, ACSF3, THAP5, USF3, MAP3K7, EPCAM, VIRMA, KMO, ALG12, PPP1R12C, AMZ1, FNIP2, ZSCAN25, GUCY1A1, ZNF552, RLF, IFI44L, ATP6V1B2, MALT1, PPOX, DOCK5

Column: pcbi.1010761.s009.xlsx-Epi_GEMs-V2831
Genes (45): EPHA2, CNFN, KCTD2, BHLHE40, PCYT1A, FMNL3, PLAGL2, ANKRD36C, FAM193A, TRAPPC11, ABCA5, SERPINB2, SLC2A1, ZCCHC2, TOB2, CCDC71L, AKAP11, MYSM1, ZNF44, PRRC2A, ZNF419, SLC25A30, SCO2, TUBGCP6, TMEM170A, PASK, TTC21B, ZNF557, HIPK1, CYTH3, SETX, NPTN, FBXL3, CDKN2A, KMT2B, RNF169, PARP16, ABLIM1, SLC9B1, ZSCAN12, DMXL1, GJA1, TCF7L2, ZNF254, ZNF324

Column: pcbi.1010761.s009.xlsx-Epi_GEMs-V2832
Genes (45): HTRA1, GNL3L, SNAP47, TPK1, PCBP3, IGFL2, AGA, GTPBP10, CYP27A1, P2RX7, TRIM46, ZNF540, EML4, HERC1, NTNG2, IFI44L, AFAP1L2, MGST2, KANSL1, MPRIP, SBF1, PIGM, ALDH3A1, PLEKHG3, SRGAP2B, TBC1D10B, KLHL28, MYO7A, COL7A1, CMTM4, NISCH, APOL2, FOXJ3, CEACAM1, CCDC7, TUT1, NFKBID, PMEPA1, HDAC7, WWC3, RAB3D, TET2, PHC3, COL4A1, CENPL

Column: pcbi.1010761.s009.xlsx-Epi_GEMs-V2833
Genes (45): TAF1C, VAV3, SAMD10, ASAH1, DOP1B, ZCCHC24, TAPBPL, TRIM35, TET2, GGA2, CUTC, GPR155, KDM3B, ORC4, TRAPPC14, TANGO6, CPM, SETDB2, COL6A1, ZBTB2, GMIP, SNRNP48, CBL, MRPS31, GAPDH, APPL1, UQCC5, AGAP4, AMDHD2, ZNF641, ZMYM6, SAMD1, ACOT7, DMXL2, RDH13, NQO1, TSPAN2, ARL17A, SLC39A10, C10orf95, GAB1, PBX2, DHX38, BTG1, RAP1GAP2

Column: pcbi.1010761.s009.xlsx-Epi_GEMs-V2834
Genes (43): DGKE, SETD7, TBC1D14, UBR3, DAPK2, PIP4P2, COG3, TFEB, CCDC80, IRAK4, MOSPD2, PTPRG, SNRK, HCAR2, BACH2, ZNF426, TRPS1, MARCKSL1, PRKCA, ZNF354B, RRP12, PIF1, UBQLN2, ATP11A, UBE2V1, HELQ, CENPV, SMG5, ITCH, MNDA, PRKACA, KLHDC10, CTSB, TRAPPC8, N4BP2, TRAF1, TRMO, EEIG2, LAMP3, WDR44, TOP3A, RCOR3, SETD4

Column: pcbi.1010761.s009.xlsx-Epi_GEMs-V2835
Genes (41): LMO2, UPP1, GNA13, ZCCHC24, UNK, KIAA0930, SMARCC2, RIMKLB, RHOU, MAPK11, RFX2, EZH1, MON1B, TFCP2, SBF2, EGFL7, PIK3C2B, GTF3C1, CD1D, ZNF669, LMNB1, SPATA2L, MT2A, TRAFD1, EVI5L, ANKH, CYP27A1, FTL, MRPS24, SOS1, EXOC2, LMBRD2, MTG1, HDAC10, SPMIP4, KIAA0040, UBASH3A, UBA1, MED26, ATF3, EGR3

Column: pcbi.1010761.s009.xlsx-Epi_GEMs-V2836
Genes (43): RPS27, APOD, ITM2C, APOM, SELENOM, PALMD, ACSF3, MMP14, COQ10A, RAD54L2, DHFR2, ETNK1, PDPK1, THADA, MID1IP1, SDC4, FBXO33, ENTPD4, ZNF830, ACTA1, CUL9, KMT2B, ARMCX4, MDC1, ZNF554, GOLM2, WDR82, MYSM1, DENND1B, KLF5, DBT, RMDN2, EPHA1, CDKN2A, RPRD2, ZNF345, PATZ1, UNC119, S100P, BTN2A1, PI4KA, ZMYM6, URGCP

Column: pcbi.1010761.s009.xlsx-Epi_GEMs-V2837
Genes (43): KDM1B, INTS4, GTF2H2, PCNA, CLASP2, FHL3, THADA, SPEN, ZNF84, KLHL18, SYMPK, INAFM1, AKR1B10, MTRFR, KIAA0040, H1-4, NECAP1, PRPF39, MKNK2, WAPL, ABCG1, TCF4, MED13L, ARID1B, PRKAG2, MAML1, TBCCD1, TARS3, UPP1, RNF43, HACD1, ING3, SRGAP2C, PHF12, MAPRE2, MMAA, EDEM1, CORO7, GMCL1, CAPG, MPZL3, H2BC5, BACH1

Column: pcbi.1010761.s009.xlsx-Epi_GEMs-V2838
Genes (42): STXBP2, SLCO4A1, MTA2, ZNF586, KLHL18, CCDC50, AOPEP, P4HA2, CHI3L1, PRRX1, DENND4C, VIRMA, RAB5B, HIP1R, TBC1D31, PRRC2A, KDM3B, TNFRSF9, CNOT4, RCBTB1, STX1A, CYYR1, AHI1, CATSPERG, ZNF107, ASB2, RRP12, FCHO1, GPR137B, HSDL1, VPS37B, CCN5, SMIM8, ERN1, ZDHHC2, THEM4, MYLIP, ZFAT, NBEAL2, CDK11A, PPP2R5E, DIDO1

Column: pcbi.1010761.s009.xlsx-Epi_GEMs-V2839
Genes (44): OXR1, KLHL20, B3GNT5, TAOK2, LIPT2, PPP3CB, MICAL2, TAPBPL, RANBP10, TP53INP1, WWC3, KCTD13, MICU2, VPS33B, LYPD3, KDM4C, TULP4, FOSL2, TCF20, RAB33B, R3HDM2, GPS2, PHF3, TOP2B, SLC37A3, FOXO3, NEK7, ZNF528, GATA3, POU2AF1, ZNF16, PRKCD, B3GNT2, LIG4, ADGRG1, PAXBP1, ANKRD36B, SCRN2, TFE3, DUSP28, FOSB, SLC30A1, UBE2S, TFRC

Column: pcbi.1010761.s009.xlsx-Epi_GEMs-V2840
Genes (48): ZBTB2, ZNF687, OSBPL10, ATAD2B, MYADM, MED13L, PIGA, ZDHHC6, POLI, SGSM3, DHX38, GON4L, PEX39, NHERF2, SEMA3C, ACTC1, DCAF1, ZNF700, SERTAD2, PLXNC1, ZNF432, SCPEP1, PANK4, GPR137B, ZNF384, APOBEC3C, STAT6, PIK3C2B, ZNF839, ZNF282, TNFRSF10A, TRIM23, BEX4, ZCCHC8, TUBB4B, SEC24A, GMFB, ZNF800, IKBKE, PHF3, NSUN3, CHRNB1, AP5Z1, ELMOD3, CHSY1, XBP1, TOB1, WDR59

Column: pcbi.1010761.s009.xlsx-Epi_GEMs-V2841
Genes (43): GDF11, SGK1, OXNAD1, WASHC2C, ZDHHC1, MSLN, MIIP, RAB31, KDM2A, RHCG, TMEM229B, CRCP, TDRD7, SPMIP8, RIN2, WRN, ZNF468, TMEM192, PPIC, INAFM2, SRBD1, RMND5A, ANKS3, ALG11, XPO1, ZNF740, SLPI, KLHL12, FEM1A, ADAM15, PDE4A, HSD17B7, ZCCHC3, BICD1, DNAJC27, NHSL2, CDKN2D, TFRC, SCO2, STK24, SENP7, TARBP1, GPR160

Column: pcbi.1010761.s009.xlsx-Epi_GEMs-V2842
Genes (47): PLEKHH2, ZSCAN16, CYP24A1, FGD2, MBD5, KLF2, ZNF638, RFXAP, NUDCD3, SEPSECS, CEP135, ABCC10, RELL2, CDADC1, AOPEP, DNAJC10, STAT2, WARS1, ZNF845, NRIP1, ATXN1L, ZSWIM8, CHCHD6, KMT2B, PEX6, ZNF319, PRCP, SDC1, HSPH1, CLASP1, NOL4L, PGD, TLR8, CWF19L2, ZNF451, TMEM87B, CTDP1, MAN2B1, RNF39, MPP1, SLC15A4, ZNF765, ITFG1, JAG1, INPP5K, UNC119, LRRC58

Column: pcbi.1010761.s009.xlsx-Epi_GEMs-V2843
Genes (47): NUP50, GPALPP1, STAT6, VPS13A, ELP2, PDCD1, LAT2, EML4, CHN1, RGS4, IL24, TUBB2B, OAS2, NPC1, ZNF8, VPS45, MTMR12, TENT4A, KLF7, CRIP2, RAD1, KLHL28, KDM1B, CWF19L2, KLHL26, PPOX, FBRS, DENND2C, H1-4, SGSH, NPEPL1, ITFG1, ZNF398, TSC2, GABPA, MKLN1, HERC3, BMI1, ZNF700, ADNP, MX1, ZNF567, PDZD8, ABHD2, MAP7D3, TULP4, PAXBP1

Column: pcbi.1010761.s009.xlsx-Epi_GEMs-V2844
Genes (48): ANKRD36B, FAM110A, FBXO34, NEK9, AMFR, ARL4C, CD19, KLHDC4, TBC1D9, LENG8, TNFAIP6, SPIN2B, ENPP5, SAMD1, OPN3, SOS1, TMEM62, EED, ARHGAP25, COL3A1, MDM2, MCTP2, CRLF3, METTL15, PNPT1, RAPGEF3, BGN, KDM6A, RANGRF, TMEM245, RIC8B, FCHSD1, CYSRT1, PGGT1B, TMEM80, PRKAR2A, GALNT10, ARMH3, RGS18, TBX1, SDC2, RIPK2, INTS3, VPS50, ZNF117, SEMA6A, SLC38A9, ACCS

Column: pcbi.1010761.s009.xlsx-Epi_GEMs-V2845
Genes (45): GSAP, SLC20A1, MOAP1, NAAA, POLM, PDE4A, LDLR, SNCA, SEMA3B, IER5L, ZNF595, ABHD17A, ZSCAN18, PDIK1L, SENP6, TXNDC11, PCIF1, MIGA2, SEMA3C, ADCK1, KYNU, DUSP1, ZC3H7A, DCAKD, SLC33A1, PDK3, EMILIN1, CMTR1, FANK1, CBL, RREB1, CCAR2, HIPK3, GALC, GCA, TRAPPC14, EXTL3, CXCL1, ETV2, CNKSR3, DTX3L, SC5D, DMAC2L, INHBA, ZNF184

Column: pcbi.1010761.s009.xlsx-Epi_GEMs-V2846
Genes (43): SIRPG, CCDC136, DDI2, DMTF1, KIF13B, SF3A1, MILR1, TMEM140, IDO1, IL1RN, DENND4B, BBS9, YTHDF3, RIF1, COQ7, ZNF180, SACM1L, FANCB, LGALS3BP, SCG5, OSBPL11, ARRB1, ABHD10, C16orf54, TIFA, TPCN2, VPS11, B3GAT2, ZFAT, CAMTA2, GTPBP10, ATP8B4, DENND1B, COL18A1, SLC25A20, ZBTB40, OGT, TSHZ1, RHOT1, PIP, CERT1, PRKAB2, HHEX

Column: pcbi.1010761.s009.xlsx-Epi_GEMs-V2847
Genes (47): PHAF1, THAP1, IFI30, TPRG1, CDK5R1, RPUSD2, RABGEF1, ARK2C, BBS2, HNRNPUL2, DPYSL2, ZNF383, ATE1, EPC2, KIF21A, LIPE, ORC2, TBK1, ZNF524, SYT15, ATP1B1, DDX39B, PDE4D, NCOA6, SNX13, ZNF785, CHMP7, CHMP6, CCL21, MS4A4A, SIRT1, RIC8B, ZNF587, L3MBTL3, MAP2K7, PRKD3, IL26, PTTG1, SLC38A12, RANBP2, RHOT1, FAM217B, SNAPC4, FBN2, ZNF141, SCLT1, DUSP18

Column: pcbi.1010761.s009.xlsx-Epi_GEMs-V2848
Genes (45): ZNF407, CEP57, LY96, SETD7, TAL1, NFKBIA, NOTCH3, GOLGA7B, USP20, ZNF644, WDR5B, HSP90AA1, FAM199X, ALG11, HSH2D, ZNF506, NOL10, CD8B, SELENOM, AKNA, MAP3K12, CLIC3, CD226, MAN2B2, RANGRF, METTL17, CRISPLD2, BCAS3, PIP5K1B, LPCAT1, VMAC, SERPINB7, AKR1C2, SHC1, GALK2, MYL11, PHLDB3, CSF1R, BTN3A1, ATG2A, TSHZ1, CYB5D1, SLC17A5, ZNF468, SH2D3A

Column: pcbi.1010761.s009.xlsx-Epi_GEMs-V2849
Genes (44): PAPPA, ABR, RANBP10, MAPRE2, METTL22, SLC30A1, ZNF684, ERN1, CYBB, ZNF785, ZNF507, SLC25A53, ZNF525, ZNF506, TKTL1, ACAA2, ZNF669, KCNE1, RNASE1, NBPF15, ARIH2, KRIT1, PKIG, RABL2A, DHX8, MED14, CSF1, SPRR2F, IRAK1, USP22, IFIT3, LY75, EIF5A2, ITIH5, DPYD, OPA1, BRD9, AEBP2, ERMAP, STRADB, PTCD3, MIOS, ATXN7L1, UNC13D

Column: pcbi.1010761.s009.xlsx-Epi_GEMs-V2850
Genes (44): VIPR2, TM4SF1, TAF4, RALGAPB, IGFBP7, OSTM1, MCPH1, FEM1B, DSP, PLEKHG2, CASC3, PIK3R3, CCDC71L, GAS1, INSR, LYRM9, WDR44, ZNF419, ZNF335, TRAPPC10, CHUK, FMO5, MEF2A, LMO7, ZNFX1, TYW5, TMCO6, KDM4B, RUNDC1, FOXN2, HUS1, USP20, MFAP2, RIMKLB, RBSN, CKAP4, ASB1, AP1S2, NT5C3A, IL6, LPGAT1, EEIG1, TCHP, DNAJC13

Column: pcbi.1010761.s009.xlsx-Epi_GEMs-V2851
Genes (44): RHOB, RBM41, SMPD1, REXO1, LGALS1, IL11, EPCAM, C1QTNF3, TENT4A, ATG2B, TNFSF14, L3MBTL4, ZKSCAN3, ZNF721, KREMEN2, SENP3, AP1S3, CDK6, SMKR1, SWSAP1, VPS41, BRF1, USP11, FKBP4, ZNF780A, THBS2, OASL, SMG7, CLN3, MDM4, ELMO2, GJB6, RAMP2, ELAPOR1, ZNF287, KMT2D, WAPL, ZFHX3, EMP2, TPM2, PMAIP1, GPR27, SSBP3, AKNA

Column: pcbi.1010761.s009.xlsx-Epi_GEMs-V2852
Genes (48): TMEM168, LYST, HEATR5B, GALNT6, RUNX3, NLRX1, S100A16, WDR6, BIRC3, ZMIZ1, DGCR2, SBNO1, TRPM7, JAG1, OTUD3, BATF3, CDKN1C, AKAP10, KRT17, CYRIA, FKRP, PAK1, CD40, POMT1, LPAR2, C1GALT1, CLIC5, NPIPA1, NOTCH4, SPARCL1, GPHRB, VTI1A, MAP4K4, HHAT, TBC1D9, AP1S3, GCNT2, VPS8, RNF135, ALDH1A1, AMPD3, RAB8B, PDPK1, SLC4A8, APOBEC3C, SLC9A8, PECAM1, CIPC

Column: pcbi.1010761.s009.xlsx-Epi_GEMs-V2853
Genes (40): DOCK9, IP6K1, MPZL2, NDRG2, STAMBPL1, EPHA2, CD36, CNOT9, ZNF605, SLC9A8, TTF1, DAAM1, MEF2D, MEGF9, CCL4L2, DEPDC5, FGFBP1, MORC3, NT5C2, ATXN1L, ADAMTS9, HCFC2, ZNF335, ITPKB, VPS41, SP1, ALDH1A1, BRD3, CACNB1, BBIP1, PRDM15, IVNS1ABP, PPP1R3E, ARID3B, ZNF10, RMDN2, MTA2, RSAD2, POLL, CABIN1

Column: pcbi.1010761.s009.xlsx-Epi_GEMs-V2854
Genes (46): AMPD2, ZNF721, PLXND1, KDM6A, OAS3, TMF1, PARP6, TAF1C, CUL3, ECD, SLC43A2, WNT5A, GIMAP6, NINL, PAN3, R3HDM1, LYSMD3, TTC38, CDKAL1, GABPB2, LRRC28, ANKFY1, CCNYL1, MGST2, AP5M1, FKBP11, ZNF10, ZNF821, RAD51B, CEP162, TNIP3, BAMBI, B4GALT5, JMY, DBF4, MX2, IL11RA, STRADA, JMJD6, ANKRD44, SRF, DUS2, SIRT1, AEBP2, ANKMY1, ZNF526

Column: pcbi.1010761.s009.xlsx-Epi_GEMs-V2855
Genes (46): KRT17, MIA3, NLRP1, ZNF398, PHF21A, ARID1A, PLEKHF2, SF3A1, ZNF224, TCF20, TUBGCP6, SPRTN, TNFRSF13C, NUDT7, BAMBI, PRPS1, RABGEF1, UBAP1L, SGMS1, SNX18, TAF4, TMOD1, ZNF18, ANKS3, MIEF1, TIMP2, CIDEB, CUL4B, KPNA2, TOP3B, DHRS1, UIMC1, RHOU, QTGAL, NACA2, PHC1, OCEL1, LIF, FAM199X, SUPT20H, C5orf63, NOMO1, NBR1, KLHL18, TBC1D24, PTHLH

Column: pcbi.1010761.s009.xlsx-Epi_GEMs-V2856
Genes (41): MTG1, CLDN15, GOLM2, FBLN7, ANKMY1, ZBTB2, ZNF225, AKTIP, PWWP2A, TNK2, ZNF546, CIART, TXNRD1, EHMT1, NEK7, GDPGP1, TAGLN, RFX5, MBTPS1, MLYCD, LDLRAP1, ZNF77, AMFR, NBAS, LRRC8B, PXK, PEX1, APAF1, TRPV2, ACTA1, KAT8, ZNF107, FAM193B, PIP4P2, TMEM191C, ATP6V1E2, BEX3, CA2, TMEM143, TIPARP, CPD

Column: pcbi.1010761.s009.xlsx-Epi_GEMs-V2857
Genes (44): ZNF222, FRMD4B, KLHL20, RUBCNL, TRIM4, ELF4, EME2, AGMAT, RAB3GAP2, TGFBR1, DEGS2, PGD, CCND1, PPP1R10, NBPF19, ZNF277, TOR1AIP1, COG2, PHKA2, GABRP, GPR137B, ADGRG1, NUMA1, RAB11FIP4, PXDN, DDX19A, NAA30, UACA, RECQL, DIPK2B, CEP128, UBOX5, GRB10, CCNT2, MYD88, ITGA6, E2F5, KAT8, CD248, CST7, BIRC5, POSTN, CNOT10, DDHD1
